Paper: PMC4622688
Source: Rummagene, which extracts columns of genes from supplementary tables. Genes are given as human symbols even where the study used another organism, and not in the table's order.

Column: kmab-07-03-1016694-s001.xlsx-Supplemental_Table_1-Target
Caption: Supplemental_Tables_1_and_2.xlsx
Genes (17): C5, CD33, CD4, CTLA4, EGFR, ERBB2, IGF1R, IL17RA, IL1B, IL5, KDR, NRP1, PDGFRA, TGFB1, TNFRSF9, TNFSF11, VEGFA
